Source: Rummagene, which extracts columns of genes from supplementary tables. Genes are given as human symbols even where the study used another organism, and not in the table's order.

Genes (12): ID3, KCNC2, LMX1A, NES, NR4A2, OTX2, PITX3, RFX4, SCN2A, SLC18A2, SOX2, TH
Column: 41467_2021_27464_MOESM7_ESM.xlsx-Fig3-Fig_3d

Genes (6): ALDH1A1, KCNJ6, KCNQ2, PITX3, SLC6A3, TH
Column: 41467_2021_27464_MOESM7_ESM.xlsx-Fig6-Unnamed_9

Paper: PMC8674361
